Paper: PMC7984619
Source: Rummagene, which extracts columns of genes from supplementary tables. Genes are given as human symbols even where the study used another organism, and not in the table's order.

Column: ppat.1009400.s007.xlsx-Sheet1-Unnamed_2
Caption: Biolegend, CCR4 (L291H4, Biolegend), CCR6 (11A9, BD) and CCR7 (150503, BD) (Panels summarized in **S3 Table**)  Flow cytometry panels.(XLSX)  Click here for additional data file
Genes (18): CCR2, CCR4, CCR6, CCR7, CD14, CD19, CD34, CD80, CD86, IL3RA, IL6, MCAM, MME, NCAM1, PROM1, SELL, THBD, TNF
